Paper: PMC8172986
Gene lists read by software from the paper's tables and supplementary files (Rummagene). Names were converted to human gene symbols, whatever the organism studied; row order is not kept.

Column: fcell-09-653828.nxml--Gene_Name
Caption: which leads to the identification of proteins regulating this contact formation (Figure 1 and **Table 1**)  List of MERCS-Regulating ProteinsATAD3ABAP31CISD2CKAP4Drp1EMCEMD (Emerin)FATE1Fis1FKBP8FUNDC1GIMAP5Gp78 (AMFR)GRP75INF2IP3RMfn1Mfn2Miga2MITOL (MARCH5)Mul1 (MAPL)PDZD8PS2Reep1RHOT1/2 (MIRO1/2)RMDN3 (PTPIP51)RRBP1SLC25A46Spire1CSYNJ2BPTom70VAPBVDAC1VDAC2VPS13ATMX1TG2
Genes (21): ATAD3A, BCAP31, CISD2, CKAP4, FATE1, FKBP8, FUNDC1, GIMAP5, HSPA9, INF2, PDZD8, PSEN2, RRBP1, SLC25A46, SYNJ2BP, TMX1, TOMM70, VAPB, VDAC1, VDAC2, VPS13A
